Gene lists read by software from the paper's tables and supplementary files (Rummagene). Names were converted to human gene symbols, whatever the organism studied; row order is not kept.

Genes (34): PDCD4 RPS14 G3BP1 UBA2 UBE2N SERPINC1 FN1 RPL27A PSMD10 FBXL5 RAC3 CYCS GNL3 DDX21 RPS27 RPS19 CYC1 DNMT1 UBE2C RAC1 NRAS CKS1B RPL11 HDAC1 CUL1 VTN TOP2A RPSA RSL1D1 CCNB1 SERBP1 SKP1 CDK1 CDK4
Column: ijms-26-07369.nxml-Table_2-Log2FC

Paper: PMC12347767
